Gene lists read by software from the paper's tables and supplementary files (Rummagene). Names were converted to human gene symbols, whatever the organism studied; row order is not kept.

Genes (17): DNMT3A EGFR FBXW7 FGFR2 H2BC12 H3C11 HRAS NFE2L2 PIK3CA PIK3R1 PPP2R1A RUNX1 SMAD2 SMAD4 SPOP TP53 VHL
Column: nihms740737.nxml--Protein_i
Caption: and interacting proteins or DNA and identified 17 SMRs that likely alter molecular interfaces (**Table 1**)  Recurrently altered protein interfaces uncovered by SMRsTCEB1TCEB2H2AFYSMAD4DNATP53BP1SMAD2DNMT3LSMAD3PIK3R1TRIM33HIST1H4*PPP2R5CRASA1PIK3CAKEAP1EGFFGF8SKP1FGF2

Genes (18): DNMT3L EGF ELOB ELOC FGF2 FGF8 KEAP1 MACROH2A1 PIK3CA PIK3R1 PPP2R5C RASA1 SKP1 SMAD2 SMAD3 SMAD4 TP53BP1 TRIM33
Column: nihms740737.nxml--Partner_j

Genes (582): A1CF ABCA6 ABCC11 ACD ACSL6 ACSM1 ACSM2B ACTA1 ACTB ADAM2 ADAM28 ADAM7 ADAMDEC1 ADAMTS16 ADAMTS18 ADCY8 ADCY9 ADGRG4 ADGRV1 ADH7 ADM AFM AK5 AKR1D1 AKT1 AMER1 ANK3 ANKMY1 ANKRD30A ANKRD30B ANXA4 APC APOB ARHGAP29 ARHGAP35 ARID1A ARL16 ARV1 ASAH2 ASCC3 ATP13A4 ATP1A3 ATP2B2 AZGP1 B4GALT4 BCL2 BCL6 BCLAF1 BCOR BMP5 BMPER BRAF BRD10 BRINP2 BSDC1 BTG1 C12orf43 C3orf70 C6 C7 CACNA1S CACNG3 CARD11 CASR CATSPER1 CATSPERB CBLN4 CCDC148 CCDC39 CCNB3 CCND1 CD163 CD1A CD70 CD79B CDC27 CDC45 CDH10 CDH12 CDH16 CDH23 CDH6 CDH8 CDH9 CDHR2 CDK4 CDKN2A CEP192 CEP97 CFAP299 CFH CHCHD2 CHD4 CIMAP1D CNBD1 CNN1 CNTN5 CNTNAP5 COL17A1 COL3A1 COL5A2 COL7A1 CPA6 CRACD CRAT CRB1 CSDE1 CSMD3 CSTF2 CT47B1 CTCF CTNNB1 CTXN3 CUL1 CUX1 CWH43 CYLC2 CYP11B1 CYP2A13 CYP2C18 CYP4F11 CYP4F12 DAXX DBH DCAF4L1 DCAF4L2 DCT DDX27 DDX60 DDX60L DEFB4A DIRAS2 DKK2 DMBT1 DNAH11 DNAH2 DNAH5 DNAJC5B DNMT3A DNTTIP2 DPM2 DPP10 DSC1 DSCAM DSEL DSG4 DUSP22 DYNAP EBF2 ECT2L EGFR ELAVL2 ELMO1 EPB41L4A ERBB2 ERBB3 EXOC4 EYS EZH2 F9 FAM110B FAM47C FAT1 FAT3 FBXO24 FBXW7 FCAR FCER1A FCGR2B FCRL2 FGFR2 FGFR3 FLG FLNA FLT3 FMN2 FOXQ1 FRG2B FRMPD1 FRMPD2 FSCB FUT9 GABRG1 GADL1 GCSAML GHSR GLYATL1 GLYATL2 GRIA2 GRID2 GRIN2A GRIN2B GSPT2 GSTA1 H1-5 H2AC17 H2BC11 H2BC12 H3C11 HBB HCLS1 HDAC6 HERC6 HILPDA HIVEP3 HNRNPCL1 HOXA2 HRAS HRNR HS3ST2 HTR2A HTRA3 IDH1 IDH2 IGLL5 IGSF1 IL36A IL37 IL38 IL7R ILDR1 INMT IRS4 ISX ITLN1 ITPRID1 JAKMIP1 KANK4 KCNAB1 KCNB2 KCNG4 KCNH5 KCNH7 KCNJ3 KCNK2 KCNQ3 KDM6A KEL KHDC4 KIF20B KIF2B KIR3DL1 KIT KLHL13 KLHL28 KLK15 KLRF1 KMT2C KRABD5 KRAS KRT27 KRT6C L1CAM L1TD1 LARS1 LGR6 LGSN LIFR LILRA2 LILRB1 LIMCH1 LIPI LMTK3 LPA LRFN5 LRP2 LRRC4C LRRC8E LST1 LUZP2 LYLDT1 MAB21L1 MAGEC1 MAGI1 MAN2A1 MBD3L1 MCCC1 MCTP1 MCTP2 MED1 MED24 MFGE8 MGA MGAM MGST1 MMACHC MMP26 MROH2B MRPS31 MRPS33 MUC16 MUC17 MUC20 MUC4 MUC5B MYD88 MYF6 MYH1 MYH11 MYH2 MYH7 MYO10 MYOCD NALCN NAT2 NAV3 NBAS NDUFA13 NDUFB9 NEB NEBL NEFL NFE2L2 NFIL3 NFKBIZ NLRP3 NLRP5 NLRP7 NMS NMUR2 NOL4 NOP53 NPHS1 NRAS NRDE2 NRK NRXN1 NRXN3 NT5C1B NTRK3 NUDT7 OGDHL OOEP OPN1SW OPRK1 OR10AG1 P2RY8 PADI1 PAH PARP15 PASD1 PCBP1 PCDH15 PCDH19 PCDHA1 PCDHA11 PCDHA4 PCDHA8 PCDHA9 PCDHB12 PCDHB14 PCDHB15 PCDHB16 PCDHB4 PCDHB6 PCDHB7 PCDHB8 PCDHGA1 PCDHGA6 PCDHGA8 PCDHGB1 PCLO PCYT1A PDGFC PDXDC1 PDYN PEF1 PHC1 PHF5A PI3 PIK3CA PIK3R1 PIM1 PKHD1L1 PLA2G4D PLCB4 PLD2 PLEKHB2 PLS1 POLE POLR2J3 POM121L12 POTEF POU2F2 PPP1R3A PPP2R1A PPP2R2B PPP6C PRAMEF11 PRB3 PRDM9 PRDX4 PRIM2 PRR23B PRSS1 PRSS16 PRSS58 PSG4 PSG9 PSMB3 PTEN PTN PTPRB PTPRC PTPRR PTPRT RAB11FIP4 RABL2B RAC1 RANBP6 RAPGEF2 RBL1 RBM14 RBM22 RBMXL3 REG1A REG3A RGPD3 RIF1 RIMS4 RIPOR2 RNF213 RORB ROS1 RP1 RPIA RPL37 RPS27 RPTOR RTL3 RUMY1 RUNX1 RXFP2 RXRA RYR1 S100A12 SACK1B SACS SALL4 SCAND3 SCN10A SCN11A SCN5A SCP2D1 SCYL2 SDHAF3 SELE SEMA6D SERPINA7 SERPINB3 SF3B1 SGK1 SLC15A2 SLC22A9 SLC26A5 SLC30A6 SLC30A7 SLC38A5 SLC4A10 SLC4A8 SLC6A11 SLC8A1 SLC8A3 SLC9A2 SLC9A7 SLCO1B3 SLCO4C1 SLCO6A1 SMAD2 SMAD4 SMARCB1 SMARCE1 SMC4 SNAP25 SNX19 SPANXN5 SPATA7 SPHKAP SPMIP4 SPOP SPOUT1 ST18 STAB2 STAT6 STK24 STXBP5L SUCO SWI5 SYNE1 SZT2 TAF1 TAF9 TAFA1 TAS2R13 TAS2R60 TBC1D12 TBC1D25 TBX15 TC2N TCF7L2 TCHH TCHHL1 TDRD6 TEX13A TEX15 TFEC TGIF2LX THSD7B TKTL2 TLL1 TMEM200A TMEM208 TMEM258 TNR TP53 TP53BP1 TPP2 TRHDE TRIM28 TRIM5 TRIM55 TRIM59 TRPC5 TTN TTPA TXNDC2 U2AF1 UBXN2B UBXN8 UMPS UNC13C URB1 USF1 USH2A UTP11 VHL VPS50 VWA5B2 WBP1 WDR74 WHR1 XRCC4 YAE1 YIPF3 YJU2 ZC3H11D ZEB2 ZFHX4 ZFP28 ZFYVE9 ZIC1 ZIM2 ZIM3 ZNF180 ZNF181 ZNF200 ZNF217 ZNF285 ZNF384 ZNF423 ZNF43 ZNF479 ZNF500 ZNF501 ZNF521 ZNF534 ZNF536 ZNF560 ZNF566 ZNF611 ZNF676 ZNF683 ZNF709 ZNF716 ZNF765 ZNF766 ZNF804A ZNF813 ZNF831 ZNF878 ZSCAN5B ZXDA
Column: NIHMS740737-supplement-3.xlsx-Table_S2_Discovered_SMRs_in_20-Unnamed_15

Genes (404): A1CF ABCA6 ACD ACSL6 ACSM2B ACTA1 ACTB ADAM2 ADAMDEC1 ADAMTS16 ADAMTS18 ADCY8 ADCY9 ADGRG4 ADGRV1 AFM AK5 AKT1 AMER1 ANK3 ANKRD30A ANKRD30B APC APOB ARHGAP29 ARHGAP35 ARID1A ARL16 ASCC3 ATP1A3 BCL2 BCLAF1 BCOR BMP5 BRAF BRD10 BRINP2 BTG1 C3orf70 C6 C7 CACNA1S CACNG3 CARD11 CASR CATSPER1 CATSPERB CBLN4 CCDC148 CCNB3 CCND1 CD163 CD1A CD79B CDC27 CDH10 CDH12 CDH6 CDH8 CDH9 CDHR2 CDK4 CDKN2A CEP192 CEP97 CHD4 CNBD1 CNN1 CNTN5 CNTNAP5 COL17A1 COL3A1 COL7A1 CPA6 CRACD CRAT CRB1 CSDE1 CT47B1 CTCF CTNNB1 CTXN3 CUL1 CUX1 CWH43 CYLC2 CYP11B1 CYP4F12 DAXX DBH DCAF4L1 DCAF4L2 DCT DDX60 DDX60L DMBT1 DNAH11 DNAH2 DNAJC5B DNMT3A DNTTIP2 DSCAM DSEL DYNAP EGFR ELMO1 ERBB2 ERBB3 EYS EZH2 F9 FAM110B FAM47C FAT1 FAT3 FBXW7 FCRL2 FGFR2 FGFR3 FLG FLNA FLT3 FMN2 FOXQ1 FRG2B FRMPD1 FSCB FUT9 GABRG1 GCSAML GLYATL1 GRID2 GRIN2A GRIN2B GSPT2 H1-5 H2AC17 H2BC12 H3C11 HBB HCLS1 HDAC6 HIVEP3 HNRNPCL1 HOXA2 HRAS HRNR HS3ST2 HTR2A IDH1 IDH2 IGSF1 IL36A IL38 IL7R INMT IRS4 ISX JAKMIP1 KANK4 KCNB2 KCNG4 KCNH5 KCNH7 KCNJ3 KCNK2 KDM6A KIF20B KIF2B KIT KLHL13 KLHL28 KLK15 KLRF1 KRABD5 KRAS L1CAM L1TD1 LARS1 LGSN LIFR LILRA2 LILRB1 LPA LRFN5 LRP2 LRRC4C LRRC8E MAB21L1 MAGEC1 MCTP1 MED1 MED24 MFGE8 MGA MGAM MROH2B MUC16 MUC17 MUC5B MYD88 MYF6 MYH1 MYH11 MYH2 MYH7 MYO10 MYOCD NALCN NAT2 NAV3 NDUFA13 NEB NEBL NFE2L2 NFIL3 NLRP3 NLRP7 NMS NMUR2 NOL4 NRAS NRDE2 NTRK3 NUDT7 OPN1SW OPRK1 OR10AG1 OR2G3 OR2T10 OR4N5 OR51S1 OR52N1 P2RY8 PAH PCBP1 PCDH15 PCDH19 PCDHA11 PCDHA4 PCDHA8 PCDHA9 PCDHB12 PCDHB14 PCDHB15 PCDHB16 PCDHB4 PCDHB7 PCDHB8 PCDHGA1 PCDHGA6 PCDHGA8 PCDHGB1 PCLO PDGFC PDYN PI3 PIK3CA PIK3R1 PIM1 PLD2 POLE POM121L12 POTEF POU2F2 PPP1R3A PPP2R1A PPP2R2B PPP6C PRAMEF11 PRB3 PRDM9 PRR23B PRSS1 PRSS16 PRSS58 PSG4 PSG9 PTEN PTN PTPRB PTPRR PTPRT RAB11FIP4 RAC1 RANBP6 RAPGEF2 RBL1 RBM14 RBMXL3 REG1A REG3A RGPD3 RIF1 RIMS4 RNF213 RP1 RTL3 RUMY1 RUNX1 RXFP2 RXRA RYR1 SACK1B SACS SALL4 SCAND3 SCN10A SCN11A SCN5A SCP2D1 SELE SEMA6D SERPINA7 SERPINB3 SF3B1 SGK1 SLC22A9 SLC26A5 SLC38A5 SLC8A1 SLC8A3 SLC9A2 SLCO4C1 SLCO6A1 SMAD2 SMAD4 SMARCB1 SMC4 SNX19 SPANXN5 SPATA7 SPHKAP SPOP ST18 STAB2 STAT6 STK24 STXBP5L SUCO TAF1 TAS2R13 TAS2R60 TBC1D25 TBX15 TC2N TCF7L2 TCHH TCHHL1 TDRD6 TEX13A TEX15 TGIF2LX THSD7B TKTL2 TLL1 TMEM200A TNR TP53 TP53BP1 TPP2 TRHDE TRIM59 TRPC5 TTN TXNDC2 U2AF1 UNC13C USF1 USH2A VHL VPS50 VWA5B2 WHR1 ZC3H11D ZEB2 ZFHX4 ZFP28 ZFYVE9 ZIC1 ZIM2 ZNF180 ZNF181 ZNF200 ZNF217 ZNF423 ZNF43 ZNF479 ZNF501 ZNF521 ZNF534 ZNF536 ZNF560 ZNF676 ZNF683 ZNF716 ZNF765 ZNF766 ZNF804A ZNF813 ZNF831 ZNF878 ZSCAN5B ZXDA
Column: NIHMS740737-supplement-3.xlsx-Table_S2_Discovered_SMRs_in_20-Unnamed_22

Genes (472): A1CF ABCA6 ABCC11 ACD ACSL6 ACSM2B ACTA1 ACTB ADAM2 ADAM28 ADAMTS16 ADAMTS18 ADCY8 ADCY9 ADGRG4 ADGRV1 ADH7 ADM AFM AK5 AKR1D1 AKT1 AMER1 ANK3 ANKRD30A ANKRD30B APC APOB ARHGAP29 ARHGAP35 ARID1A ARL16 ARV1 ASCC3 ATP13A4 ATP1A3 ATP2B2 AZGP1 B4GALT4 BCL2 BCLAF1 BCOR BMP5 BMPER BRAF BRD10 BRINP2 BSDC1 BTG1 C3orf70 C6 C7 CACNA1S CACNG3 CARD11 CASR CATSPER1 CATSPERB CBLN4 CCNB3 CCND1 CD163 CD1A CD70 CD79B CDC27 CDC45 CDH10 CDH12 CDH23 CDH6 CDH8 CDH9 CDHR2 CDK4 CEP192 CEP97 CFH CHCHD2 CHD4 CIMAP1D CNBD1 CNN1 CNTN5 CNTNAP5 COL17A1 COL3A1 COL5A2 COL7A1 CPA6 CRACD CRAT CRB1 CSDE1 CT47B1 CTCF CTNNB1 CUL1 CUX1 CWH43 CYLC2 CYP2A13 CYP4F11 CYP4F12 DAXX DBH DCAF4L1 DCAF4L2 DCT DDX60 DDX60L DEFB4A DIRAS2 DKK2 DMBT1 DNAH11 DNAH2 DNAH5 DNAJC5B DNMT3A DNTTIP2 DPM2 DPP10 DSC1 DSEL DSG4 DUSP22 DYNAP EBF2 EGFR ELAVL2 ELMO1 ERBB2 ERBB3 EYS EZH2 F9 FAM110B FAM47C FAT1 FAT3 FBXO24 FBXW7 FCAR FCER1A FCRL2 FGFR2 FGFR3 FLNA FLT3 FMN2 FOXQ1 FRG2B FRMPD2 FSCB FUT9 GABRG1 GADL1 GCSAML GLYATL2 GRIA2 GRID2 GRIN2A GRIN2B GSPT2 H1-5 H2BC12 H3C11 HBB HCLS1 HDAC6 HERC6 HIVEP3 HNRNPCL1 HOXA2 HRAS HS3ST2 HTR2A HTRA3 IDH1 IDH2 IGLL5 IGSF1 IL36A IL37 IL38 IL7R ILDR1 IRS4 ISX ITLN1 ITPRID1 JAKMIP1 KANK4 KCNAB1 KCNB2 KCNG4 KCNH5 KCNH7 KCNJ3 KCNK2 KCNQ3 KDM6A KEL KIF20B KIF2B KIR3DL1 KIT KLHL13 KLHL28 KLK15 KLRF1 KMT2C KRABD5 KRAS KRT27 KRT6C L1CAM L1TD1 LARS1 LGR6 LGSN LIFR LILRB1 LIMCH1 LIPI LPA LRFN5 LRP2 LRRC4C LST1 LUZP2 MAGEC1 MAN2A1 MBD3L1 MCCC1 MCTP1 MCTP2 MED1 MED24 MFGE8 MGA MGAM MMACHC MROH2B MRPS33 MUC16 MUC17 MUC4 MYD88 MYF6 MYH2 MYH7 MYO10 MYOCD NALCN NAT2 NAV3 NBAS NDUFA13 NEB NEBL NEFL NFE2L2 NFIL3 NFKBIZ NLRP3 NLRP5 NLRP7 NMS NMUR2 NOL4 NPHS1 NRAS NRDE2 NRK NRXN1 NRXN3 NTRK3 NUDT7 OGDHL OOEP OPN1SW OR10AG1 OR2T10 OR4N5 P2RY8 PADI1 PAH PARP15 PASD1 PCDH15 PCDH19 PCDHB12 PCDHB14 PCDHB15 PCDHB16 PCDHB4 PCDHB7 PCDHB8 PCDHGA1 PCLO PDGFC PHC1 PI3 PIK3CA PIK3R1 PIM1 PKHD1L1 PLA2G4D PLCB4 PLD2 PLS1 POLE POM121L12 POTEF POU2F2 PPP1R3A PPP2R1A PPP6C PRAMEF11 PRB3 PRDM9 PRDX4 PRIM2 PRSS1 PRSS16 PRSS58 PSG4 PSG9 PTEN PTN PTPRC PTPRR PTPRT RAB11FIP4 RAC1 RANBP6 RAPGEF2 RBL1 RBM22 REG1A REPS1 RGPD3 RIF1 RIMS4 RIPOR2 RNF213 RORB RP1 RPIA RPL37 RPS27 RPTOR RTL3 RUMY1 RUNX1 RXFP2 RXRA RYR1 S100A12 SACK1B SACS SALL4 SCAND3 SCN10A SCN11A SCN5A SCYL2 SDHAF3 SEMA6D SERPINA7 SF3B1 SGK1 SLC15A2 SLC22A9 SLC26A5 SLC30A7 SLC38A5 SLC4A8 SLC6A11 SLC8A1 SLC8A3 SLC9A2 SLC9A7 SLCO4C1 SLCO6A1 SMAD2 SMAD4 SMARCB1 SNX19 SPANXN5 SPATA7 SPHKAP SPMIP4 SPOP ST18 STAB2 STAT6 STK24 STXBP5L SUCO SWI5 SYNE1 SZT2 TAF1 TBC1D12 TBC1D25 TBX15 TC2N TCF7L2 TCHH TCHHL1 TDRD6 TEX15 TFEC TGIF2LX THSD7B TKTL2 TLL1 TMEM200A TNR TP53 TP53BP1 TPP2 TRHDE TRIM55 TRPC5 TTN TTPA TXNDC2 UBXN8 UMPS UNC13C USF1 UTP11 VHL VPS50 WDR74 WHR1 ZC3H11D ZEB2 ZFHX4 ZFP28 ZFYVE9 ZIC1 ZIM3 ZNF180 ZNF181 ZNF200 ZNF217 ZNF285 ZNF423 ZNF43 ZNF479 ZNF500 ZNF501 ZNF521 ZNF534 ZNF536 ZNF560 ZNF611 ZNF676 ZNF683 ZNF716 ZNF765 ZNF766 ZNF804A ZNF813 ZNF831 ZSCAN5B ZXDA
Column: NIHMS740737-supplement-3.xlsx-Table_S2_Discovered_SMRs_in_20-Unnamed_23

Genes (393): A1CF ABCA6 ABCC11 ACSL6 ACSM2B ACTA1 ACTB ADAM2 ADAMTS16 ADAMTS18 ADCY8 ADCY9 ADGRG4 ADGRV1 ADH7 AFM AK5 AKT1 AMER1 ANK3 ANKRD30A ANKRD30B APC APOB ARHGAP29 ARHGAP35 ARID1A ASCC3 ATP13A4 ATP1A3 ATP2B2 AZGP1 B4GALT4 BCL2 BCLAF1 BCOR BMP5 BMPER BRAF BRD10 BRINP2 BSDC1 C3orf70 C6 C7 CACNA1S CACNG3 CARD11 CASR CATSPER1 CATSPERB CBLN4 CCNB3 CD163 CD1A CD70 CD79B CDC27 CDH10 CDH12 CDH23 CDH6 CDH8 CDH9 CDHR2 CEP192 CEP97 CFH CHCHD2 CHD4 CIMAP1D CNBD1 CNN1 CNTN5 CNTNAP5 COL17A1 COL3A1 COL5A2 CPA6 CRB1 CSDE1 CTCF CTNNB1 CUX1 CWH43 CYLC2 CYP2A13 CYP4F11 CYP4F12 DBH DCAF4L1 DCAF4L2 DCT DDX60 DDX60L DIRAS2 DKK2 DMBT1 DNAH11 DNAH2 DNAH5 DNAJC5B DNMT3A DNTTIP2 DPP10 DSC1 DSEL DSG4 DUSP22 DYNAP EBF2 EGFR ELMO1 ERBB3 EXOC4 EYS EZH2 F9 FAM110B FAM47C FAT1 FAT3 FBXW7 FCAR FCER1A FCRL2 FGFR2 FGFR3 FLNA FLT3 FMN2 FOXQ1 FRG2B FRMPD2 FUT9 GABRG1 GADL1 GCSAML GHSR GLYATL2 GRIA2 GRID2 GRIN2A GRIN2B GSPT2 HDAC6 HERC6 HIVEP3 HNRNPCL1 HS3ST2 HTR2A HTRA3 IDH1 IDH2 IGLL5 IGSF1 IL36A IL37 IL38 IL7R ILDR1 ISX ITLN1 ITPRID1 JAKMIP1 KANK4 KCNAB1 KCNB2 KCNG4 KCNH5 KCNH7 KCNK2 KCNQ3 KDM6A KEL KHDC4 KIF20B KIF2B KIT KLHL28 KLRF1 KMT2C KRABD5 KRAS KRT6C L1CAM LGR6 LGSN LIFR LIMCH1 LIPI LPA LRFN5 LRP2 LRRC4C LUZP2 MAGEC1 MAN2A1 MBD3L1 MCTP1 MCTP2 MED1 MFGE8 MGA MGAM MROH2B MRPS31 MRPS33 MUC16 MUC17 MUC4 MYF6 MYH7 MYO10 MYOCD NALCN NAT2 NBAS NEB NEBL NEFL NFIL3 NFKBIZ NLRP3 NLRP5 NLRP7 NMS NMUR2 NOL4 NPHS1 NRDE2 NRK NRXN1 NRXN3 NTRK3 NUDT7 OGDHL OR10AG1 P2RY8 PADI1 PAH PARP15 PCDH15 PCDH19 PCDHB14 PCDHB15 PCDHB4 PCDHGA1 PCLO PDGFC PEF1 PHC1 PI3 PIK3CA PIK3R1 PIM1 PKHD1L1 PLA2G4D PLCB4 PLD2 PLS1 POLE POM121L12 POTEF POU2F2 PPP1R3A PPP2R1A PRB3 PRDM9 PRDX4 PRIM2 PRSS1 PRSS16 PRSS58 PSG4 PSG9 PTEN PTN PTPRC PTPRR PTPRT RAB11FIP4 RAC1 RAPGEF2 RBL1 RBM22 REG1A RGPD3 RIF1 RIPOR2 RNF213 RORB RP1 RPIA RPTOR RTL3 RUNX1 RXFP2 RXRA RYR1 S100A12 SACS SALL4 SCAND3 SCN10A SCN5A SDHAF3 SEMA6D SERPINA7 SGK1 SLC15A2 SLC26A5 SLC30A6 SLC30A7 SLC38A5 SLC4A8 SLC6A11 SLC8A1 SLC8A3 SLC9A2 SLC9A7 SLCO4C1 SMAD2 SMAD4 SMARCB1 SNX19 SPATA7 SPHKAP SPMIP4 SPOP ST18 STAB2 STAT6 STK24 STXBP5L SUCO SYNE1 TAF1 TBC1D12 TBX15 TCF7L2 TCHH TCHHL1 TEX15 TFEC TGIF2LX THSD7B TKTL2 TLL1 TMEM200A TNR TP53 TP53BP1 TPP2 TRHDE TRIM28 TRIM55 TRPC5 TTN TTPA TXNDC2 UBXN8 UNC13C UTP11 VHL VPS50 YJU2 ZC3H11D ZEB2 ZFHX4 ZFP28 ZFYVE9 ZNF181 ZNF200 ZNF217 ZNF285 ZNF423 ZNF43 ZNF479 ZNF521 ZNF534 ZNF536 ZNF560 ZNF566 ZNF611 ZNF676 ZNF683 ZNF716 ZNF766 ZNF804A ZNF813 ZNF831 ZXDA
Column: NIHMS740737-supplement-3.xlsx-Table_S2_Discovered_SMRs_in_20-Unnamed_24

Genes (90): AKT1 ANK3 APC ARHGAP35 ARID1A AZGP1 BCL2 BCL6 BCLAF1 BCOR BRAF BTG1 C3orf70 CARD11 CCND1 CD70 CD79B CDC27 CDK4 CDKN2A CHD4 CNBD1 CTCF CTNNB1 CUX1 DAXX DNMT3A ECT2L EGFR ERBB2 ERBB3 EZH2 FAT1 FBXW7 FCGR2B FGFR2 FGFR3 FLG FLT3 FOXQ1 HRAS IDH1 IDH2 IL7R KDM6A KEL KIT KMT2C KRAS LIFR MGA MUC17 MYD88 MYH11 MYOCD NFE2L2 NRAS NTRK3 P2RY8 PCBP1 PIK3CA PIK3R1 PIM1 POLE POU2F2 PPP2R1A PPP6C PTEN PTPRC RAC1 ROS1 RUNX1 RXRA SACS SF3B1 SGK1 SMAD2 SMAD4 SMARCB1 SMARCE1 SPOP TBC1D12 TCF7L2 TP53 TP53BP1 U2AF1 VHL WHR1 ZNF384 ZNF521
Column: NIHMS740737-supplement-3.xlsx-Table_S3_New_Cancer_Assignment-Supplementary_Table_3_New_Gene-to-Cancer_Assignments

Genes (114): AR ARID3A BRCA1 CDX2 CEBPA CEBPB CREB1 CTCF DUX4 E2F1 E2F3 E2F4 E2F6 EBF1 EGR1 EGR2 EHF ELF1 ELK1 ELK4 ESR1 ESR2 ESRRA FEV FLI1 FOS FOSL1 FOSL2 FOXA1 FOXC1 FOXD1 FOXF2 FOXH1 FOXI1 FOXL1 FOXO3 FOXP1 FOXP2 GABPA GATA2 GATA3 HINFP HLF HNF1A HNF1B HNF4A HNF4G HOXA5 HSF1 INSM1 IRF1 IRF2 JUN JUNB JUND KLF5 MAFF MAFK MAX MEF2A MEF2C NFATC2 NFIC NFIL3 NFKB1 NFYA NFYB NHLH1 NKX3-1 NR2C2 NR2F1 NR3C1 NR4A2 NRF1 PAX5 PBX1 PLAG1 POU2F2 PPARG PRDM1 REL RELA REST RFX2 RFX5 RREB1 RUNX1 RUNX2 SOX10 SOX9 SP1 SP2 SPIB SREBF1 SREBF2 SRF SRY STAT1 STAT3 TBXT TCF7L2 TEAD1 TFAP2A TFAP2C THAP1 TP53 TP63 USF1 USF2 YY1 ZBTB33 ZEB1 ZNF263 ZNF354C
Column: NIHMS740737-supplement-3.xlsx-Table_S6_Pan-Cancer_Motif_Anal-Unnamed_1; NIHMS740737-supplement-3.xlsx-Table_S7_Cancer-Specific_Motif-Unnamed_2

Genes (26): APOB BRAF CDH9 CRB1 DMBT1 EGFR FLG FMN2 KIF2B KRAS MUC17 NFE2L2 NRAS PCDHB7 PIK3CA PIK3R1 PTEN SERPINB3 SLCO1B3 SMAD4 SPOP ST18 TEX13A TP53 TTN ZFHX4
Column: NIHMS740737-supplement-3.xlsx-Table_S8_SMRs_with_Altered_Fre-Supplementary_Table_8_SMRs_with_Altered_Frequency_between_Cancers

Genes (55): ABL2 AKT1 APC BCL2 BRAF BUB1B CASP8 CBL CDK4 CDK6 CTNNB1 DDX3X DICER1 EP300 ERBB2 ERG FBXW7 FGFR1 FGFR2 FGFR3 FLT3 GUSB H3C2 HBB HRAS IL21R KDR KIF5B KRAS LCK MAP2K2 MAP2K4 MYD88 MYH7 NFE2L2 NOTCH1 NRAS NSD1 NTRK1 PARP15 PIM1 POT1 PTEN PTPN11 PTPRC RAC1 RB1 REG1A RNF43 RUNX1 SMAD4 SPOP SYK WT1 XPO1
Column: NIHMS740737-supplement-3.xlsx-Table_S9_Spatially_Clustered_M-Supplementary_Table_9_Spatially-Clustered_Mutations

Genes (7): BCL2 BRAF FBXW7 KRAS NRAS PTEN VHL
Column: NIHMS740737-supplement-3.xlsx-Table_S10_Spatially_Clustered-Supplementary_Table_10_Spatially-Clustered_SMRs

Genes (29): AKT1 APC BRAF CDHR2 CTNNB1 CYP11B1 DMBT1 EGFR ERBB2 FAT3 FBXW7 IDH1 IRS4 KRAS PCDHA4 PCDHB7 PCDHGA6 PDYN PIK3CA PPP2R1A PTEN RNF213 SNX19 TBC1D12 TEX13A TP53 ZEB2 ZFHX4 ZXDA
Column: NIHMS740737-supplement-3.xlsx-Table_S12_RPPA_Differential_Ex-Unnamed_2

Genes (13): AK5 DNMT3A DNTTIP2 FLT3 KRABD5 LRP2 NFE2L2 PIK3CA PPP2R1A RGPD3 TP53 ZNF878 ZXDA
Column: NIHMS740737-supplement-3.xlsx-Table_S13_RNA-seq_Enrichment_A-Unnamed_11

Genes (5): DNMT3A H3C11 IDH1 KRAS TP53
Column: NIHMS740737-supplement-3.xlsx-Table_S14_Survival_Analysis-Unnamed_2

Paper: PMC4731297
